Paper: PMC12188277
Gene lists read by software from the paper's tables and supplementary files (Rummagene). Names were converted to human gene symbols, whatever the organism studied; row order is not kept.

Column: HSR2-8-e70946.nxml-Table_1-Gene
Genes (5): NOX4 STAR CAT SOD1 FOXO1
